Paper: PMC8252845 (part 27 of 57)
Gene lists read by software from the paper's tables and supplementary files (Rummagene). Names were converted to human gene symbols, whatever the organism studied; row order is not kept.

Column: mmc5.xlsx-TotalGO-Unnamed_171
Caption: Multimedia component 5
Genes (358): USP14, CDKN1A, SRC, CDK16, RB1, SREBF1, TCL1A, ACTR2, FSCN1, SP1, KLK6, SLC6A4, YY1, NCSTN, ABCB9, AIP, EP300, ANG, BMF, RICTOR, ATG4C, SYK, PPARA, ARIH2, MAP2K7, ANXA1, FOXN3, HIPK3, HMGCR, ZEB2, SNAI3, HPGD, IL1B, EGLN3, METTL3, EGFR, MAF, MEOX2, XRCC5, PLS1, TGFB2, CDK2AP1, JARID2, TERT, TAF9B, INHBB, BNIP3, SUFU, MASTL, FGF7, NTRK2, HDAC6, MYCN, SNX6, RELA, KDR, COPS8, CA2, CHEK1, CENPF, CTNNBIP1, FOSL1, PPARGC1A, RHOC, HIVEP2, JAK3, TNFAIP3, NR1H4, COL5A1, HDAC9, HMGB2, NRP2, MAP3K1, PRDX3, MYBL1, BMAL1, ACLY, ENG, PAX6, EGF, JUN, PKD1, SMAD4, CDC7, FOS, CXCL10, TCF7L1, PDCD4, PDGFC, CASP7, SMARCA4, FGA, GNAI3, TERF1, CCN2, NKD1, ERBB4, RAB13, PTGS2, PCBP2, MAD2L1, SPHK1, XIAP, PAPPA, CARM1, RASGRP1, IL13, PLXNB1, PCBP1, CTBP1, KLF6, CARD11, EIF4A1, LAMC1, MAP3K5, REPIN1, CASP3, SP7, ATF4, BMP7, CDC42, SRGAP2, PRKAA1, IKBKE, ARNT, KIF23, REL, TRPS1, UBE2N, DDR1, MTSS1, ACTB, SRF, LEFTY1, AKT1, JPH2, SNCA, CEMIP2, GATA6, SIRT2, ANGPTL4, TNFRSF11A, PROP1, MCAM, CDH2, PIK3C2B, RBL2, IL6, CRKL, HMGB1, CUL2, FBN1, TFRC, PRKCD, ROCK1, BTRC, RARB, EPHA5, NR5A2, ROBO1, S100A8, ACVR1B, PTPN1, HLA-G, L1CAM, RUNX1, MYO10, NRAS, RDX, FGB, CALCR, DUSP10, ARF4, HDAC2, ATF6, RAB1A, IFI27, ANK3, APP, HIF1A, FASN, STK4, PXDN, BCL2, PLAG1, GCFC2, IFNGR1, RNASEL, FGG, RAD52, ZNRF3, NLK, MSMO1, SOD2, NASP, MDM2, RUNX2, MUC1, CXCR6, TGFBI, IL10, BID, ITGB1, CPT1A, SETDB1, KBTBD2, SPRY4, CASP8, GJA1, RRAS2, ARHGAP12, RAD21, SRSF11, ABCA1, ONECUT2, BBC3, ARHGAP26, VLDLR, RAB15, SMAD1, NDST1, EDN1, NOB1, ERBB3, WNT1, IRF5, SIX2, MEN1, CSF1R, NCAPG, TSPYL2, KLF4, ZAP70, IL6R, MECP2, RCOR1, IL12A, HNRNPU, KIDINS220, MTA1, BCL2L11, LRP6, PIK3CA, MMP14, IFNB1, LPL, E2F1, ACVR1, ADAM9, THRB, MTOR, PRDM1, SH3PXD2A, SMO, CCL5, ECM1, IMPDH1, TGFBR1, FANCA, GLI3, SRCIN1, STAT6, NR1I2, ITPR1, FOXP3, FOXC1, MYL9, FASLG, CCNT2, TRIM32, ARPC5, BMP6, FGFR1, POU4F2, POU5F1, EIF4G1, CCN1, CHUK, CCL7, HMGA2, AXIN2, STMN1, GPD1L, GSK3B, ZFP36, COMMD1, FGFR2, BMPR1A, DAB2, SPRY2, YWHAG, DNMT1, APAF1, IL13RA1, STAT1, RPS6KA4, VCAN, P4HB, RPTOR, SOX7, ADAM10, ATG9A, FZD3, STAT3, BAX, NCOR1, PATZ1, RAC1, GPC3, CDH1, EFEMP2, ETS1, PAK1, PSAP, CDK8, MAPK7, PDGFB, RPIA, SDC4, ALPK2, UBE2C, TNIP2, PTEN, ID1, PEA15, TBC1D14, GPD1, KLF13, IDH1, CYP19A1, PTPRO, ZNF513, CXCR4, RPL11, HSPG2, ITCH, CDKN2C, LEF1, NOD2, DUSP2, ATM, SMAD7, KCMF1, RAD50, TRAF7, TLR4, ATR, ACSL1, VEGFA, LGALS9, PTCH1, CEMIP, LASP1, ARID4B, RHOB, PPM1D, PA2G4, IRAK1

Column: mmc5.xlsx-TotalGO-Unnamed_172
Caption: Multimedia component 5
Genes (354): SMAD7, RAB5B, MGMT, BIRC5, RAB15, GLI3, ADCY6, ISCU, YWHAG, CCL5, PTPN1, RELA, IRS1, ABL1, CDC42, PPP2R1B, PRKCZ, PPP1CC, CNR1, MAPK8, FLOT1, ERCC8, RAPGEF2, TRAF6, NLK, FGA, DYRK2, MSH3, LEFTY1, RAB14, PAK4, MAP3K7, ZNF561, DDAH1, KDM5B, LAMP1, DNMT3A, MTSS1, JAK3, TNFRSF11A, SPRED2, REST, SPP1, PRKDC, PRKG1, MECOM, WNK1, TFRC, TSPAN14, SOCS4, PDGFA, TRIM68, PLAG1, SRGAP2, FOXP3, CREB1, HNRNPU, CRIP2, CBL, SLC7A5, GCFC2, HOXB3, SIRT2, SEMA4D, POU2F1, PTP4A3, STX16, PDCD4, NTRK2, SOX2, ITPR1, PRKAR1A, ZEB1, CDK16, TOMM20, ADCY9, TGIF1, CIT, RASSF1, TAP1, SHANK2, PPM1D, ADRB1, PEA15, CDK6, VEGFA, PKD1, MSMO1, DNMT1, CDK19, PDGFRA, CCRL2, SRF, EED, AR, ATG7, EGFR, ITGB3, CXCR4, CD226, ACTR2, PIAS1, STAT6, DGUOK, RPTOR, FGFRL1, BRMS1, ABCA1, CXCL10, RB1, SMARCC1, FGB, CAV1, PAK2, CD151, IL25, COL3A1, PRKCE, MYB, GLUL, HECW2, MN1, FOSL1, GCSAM, RAB13, TAB3, TRAK1, MEF2A, KIF1B, IL13, STK4, KCMF1, ABCC2, CYLD, RAF1, SPRY1, FADD, FOXO3, FGG, CADM1, SNAI2, EGF, AMOT, IGF1R, NPC1, ITGB1, BNIP2, TP53, GNAI2, KIT, PDGFC, AGPAT2, ESR1, AGO1, MYADM, MYC, KDM2B, APOA5, KMT5A, BTRC, MCM8, WNT7A, EIF2S1, FZD5, ARID4B, BCL10, JAK2, DAPK3, PTK2B, NRF1, MECP2, BMP6, IRF7, INHBB, RUNX1, RASGRP1, S100A9, SIAH1, MCM2, NCOR1, ZNF217, BRCA1, TAF5L, CARM1, CUL2, KLF4, CD40, IL18, UBE2A, MYBL1, NCSTN, TNFRSF12A, RBL2, CXCL2, NR4A3, CCNE2, ELF5, EFEMP2, MITF, NET1, PIK3CG, BCL11A, SP1, PKNOX1, WASF3, MAD2L1, CCN2, INTS6, SUFU, PDGFRB, NR2E1, XPA, IGF2, ATM, MEN1, FOXP1, NOX4, ADAM10, COX18, OTUB1, TGFB2, SATB1, GATM, RABEP1, STK40, PPP1R10, NOTCH1, BNIP3, ADAM9, CDK2, PMEPA1, POU4F2, MET, ITGA6, MXI1, PTEN, FGFR1, CAB39, CKAP5, RCOR1, GATA6, HIPK1, DRD1, YOD1, ERCC2, SETD2, ANXA1, ATF4, PIEZO1, TPM1, FOXQ1, JUND, DND1, TNFAIP3, VMP1, BNIP3L, TRAF7, JUNB, BDNF, ITGA5, TCF4, PRKCD, N4BP1, TTF1, SMAD3, TLR3, MALT1, CLOCK, FBXW7, DPYD, CDKN2A, RBFOX2, ROS1, TGFA, UBA7, LOXL2, IL6R, CDKN2B, GNA13, PTGS2, RAB1A, RORA, EPAS1, RHOB, CSF1R, COL4A2, RAP1B, RAB5A, TICAM2, SPRED1, PAM, TLR2, TP73, IMPDH2, BTG2, GNAI1, LIMK1, EN2, RUNX3, NOD2, DOCK4, KLF11, CDH1, IGF1, NFATC3, NCOA1, PROX1, PITX1, VAC14, HMGB1, FLI1, NR1H4, TP63, TRIM32, SMARCA4, COL4A1, JAZF1, EHD2, MAPK9, WNT4, SDC1, AKT1, PHLPP1, COPS8, NR1H3, HSF2, CCNA1, NRP2, GPD1L, YWHAZ, SCARB1, NBN, GNAI3, FZD7, NFAT5, PIK3CD, PURA, TACSTD2, ESR2, FCGR2B, SMAD2, RAC1, RNASEL, STK11, GALNT7, ETS2, MTOR, TGFBI, RPIA, NPAS3, KLF13, HSPA1B, LPL, POMC

Column: mmc5.xlsx-TotalGO-Unnamed_173
Caption: Multimedia component 5
Genes (360): RPTOR, CXCL12, PAX8, SNX6, RB1, MAP3K12, SOCS1, AGO4, MAP3K10, TNF, LAMC1, PKD1, IRS2, IL18, ACSL1, IL6R, BAX, PIK3R1, CDK6, HIPK1, SUFU, VAV3, FCGR2B, ISCU, ADAR, FLI1, MAP2K1, MED13, PRKCB, HIF1A, YWHAG, ANG, STAT1, SMC1A, NCOA3, PRKAA1, RNF183, STK4, WT1, CBLB, DUSP2, TIMP2, FGFRL1, MYB, SERPINI1, ZFP36, ZNF254, VEGFA, COL4A2, CLU, DHFR, CASR, PRKCE, SSRP1, FGF7, BRCA1, SMAD7, SOCS2, DOCK7, POLD1, MBD2, TCF21, PTK2B, CLOCK, RORA, IRAK1, SNAI3, CYP11B2, DEFB4A, JUN, RELA, TP53, CISH, KAT2B, MAP3K14, CACNB3, PAK1, NPNT, ATG16L1, PDCD10, RUNX1, TLE4, TBK1, CPEB4, UBE2I, HNRNPU, TLR7, ANK2, WNT1, ROS1, ENG, KDM3A, NBN, MCL1, CUL2, RAN, BIRC5, DKK1, SPRED1, MMP1, MEN1, GATA6, SRF, CALCR, UBQLN1, MEIS1, CDK8, ASF1B, RAB27A, ANXA2, TRAF3, HPGD, HOXB3, MASTL, PPARA, SLC1A2, ITGB1, HTR2C, MMP7, MRE11, FBN1, NTRK3, IRF2, REST, RAB1A, RAB15, NET1, MALT1, BRMS1, PIK3C2B, NR1H3, COL3A1, PCGF2, NFATC3, EIF4G1, NOTCH1, PER1, IDH1, GSK3B, VCAN, NCOA1, IGF1R, BDNF, SET, HAL, SLC26A3, CADM1, TRAF6, FBXW7, KLK10, RAB13, TRIM68, ANAPC16, DAB2, CYP2U1, CHUK, BCL2, EIF3J, DDAH1, FZD3, ANO1, CASP8AP2, BGLAP, DNM1L, CXCL10, TNKS2, DYRK1A, NOB1, VIM, PTGER4, AXL, INTS6, STOML2, PDGFA, WNT3A, SYK, KLB, PRMT5, TBC1D8B, LEF1, YY1, JCHAIN, TCF12, RAB10, REL, HELLS, ONECUT2, PKN2, FGB, JAK2, IGF2BP3, MAPK8, FRZB, NR4A3, RTN4, ZNRD2, IGF2BP1, BTG1, CDKN1A, GRB2, GPC5, FGA, TJP1, CCNA2, TGFBR2, SKI, HOXA10, HIF1AN, CD44, NLRC5, USP14, HK2, CCN2, MAP3K7, SOX7, CDK1, FURIN, RPIA, DMD, SFPQ, CAPRIN1, HNF4G, TBXT, SATB1, DNAJC27, STC2, ITGA9, PDGFC, RET, TGFBR1, CSF1, FGFR1, CYP7B1, DLL4, INPP5D, MYCN, LDHA, AKT1, SLC34A2, BMPR1A, PLAUR, ITPR1, CDC7, ADAMTS9, NDST1, NCOR1, CCL5, PDCD4, GLUL, ID1, EZH2, CCL20, SMAD4, GREM1, FZD7, UBE2A, PTGS2, TIAM1, CYLD, JAK1, NID1, SIRT6, EIF2S3, RAD50, PIAS1, ELF5, TCF7L1, CENPF, AMOT, FBXO11, ACKR3, PIM1, SPRY2, MYLIP, SMAD3, NR1I2, CRIM1, ATF3, HNRNPK, HDAC6, NUMB, TRAF7, TAF9B, CLDN1, S100A9, EPHA5, XRCC5, HTR1B, YES1, PRKD1, PTEN, BSG, KREMEN2, CDK2AP1, SLC2A1, ANXA1, DNMT1, CDK2, ACTR2, BNIP3, ZNF561, GATA3, SMARCA4, PPM1A, ELF4, TSG101, CAMK2G, KLF11, SAP30L, CSF1R, SMURF1, DDIT4, PA2G4, SIRT7, FOXO4, ARPC5, S100A8, NOX4, NEFL, CD226, SLC6A4, CD40, TERT, ERBB4, FGF2, N4BP1, CASP8, RHOA, FMR1, FOSL1, SHC1, BCL2L10, MATR3, CPT1A, RUNX2, ANKH, YBX1, CBX4, UBA7, PROX1, DICER1, SMAD2, CDKN2B, XRCC2, CREB1, GNAI2, MAP3K5, BMP7, PIK3CA, RBBP8, PIK3CD, FADD, TBXA2R, CPEB1, MITF, ATG5, CDC42, PRKCZ, FOXM1, EIF4E

Column: mmc5.xlsx-TotalGO-Unnamed_174
Caption: Multimedia component 5
Genes (352): FURIN, TNK2, EYA1, COL5A1, TBCA, HNF4A, S100A9, MYD88, BMP7, GJA1, KDM6B, MAP3K9, CDH1, CCL7, COPS6, APC, FASTK, ELF5, DLL4, PEA15, FGFR1, ADAM9, BMI1, PDLIM5, TGFBI, MTDH, SMAD1, GNA13, SPP1, TAB2, GSTP1, MAP3K10, TTK, DDIT4, SEMA4D, PTX3, MASTL, AXL, RAF1, MAPK9, PTP4A1, HIF1A, ATM, SOX7, BTK, MAP4K4, MXI1, HAS2, SKP2, ROBO1, GPD1, BNIP3, CCNB1, CTNNBIP1, GRM7, AIP, SLIT3, REV1, STAT1, PLK1, SRCIN1, AGO1, JAZF1, LAMC2, BSG, SYT1, ABCC2, CCNE1, RHOA, IDH1, MTA1, ICOSLG, HOXD8, NPAT, JUNB, JAK3, S100A8, ALDH5A1, POU4F2, BMPR2, TLR4, CDKN1C, GREM1, VEGFA, NRAS, PDGFRB, NCOA1, CACNB2, ATF4, PTPN9, NTRK3, CNR1, ZEB2, KLK6, KCNH2, TNF, LEF1, MCM8, ILF2, MMP3, SLITRK1, PRKDC, DAPK1, CD68, BCL6, INHBB, YWHAZ, RCOR1, NF1, BMPR1A, CCL20, SCARB1, CSF1R, MYCN, TRPS1, SSRP1, TRIM11, ERBIN, CD40, KLF13, ATF6, SFPQ, RAN, PRKCE, ANKH, IL1B, PDGFB, ZBTB11, GRB2, JMY, PRKD1, PCK1, IL12RB2, ELF4, MSH3, CTBP1, FOSL1, PDCD10, PAK1, PRP4K, CEMIP2, MAGI2, HMGA1, CPT1A, FOXP3, HMGA2, NUMB, CDK6, HOXA10, CCNA2, FZD3, SPRY2, SHC1, TGFBR2, PPARA, BMP2, NBN, SATB2, ANLN, TNKS2, MAPK7, ZBTB4, TRAF4, EZH2, ARPC5, CARD11, FKBP1B, GPD1L, STAT5B, DVL1, HDAC1, RASGRP1, LGALS9, MGMT, ANXA1, CCL5, IRF4, NR4A2, FGA, HDAC8, JAK2, SNCA, EDN1, SREBF1, RXRA, TERT, CBL, UBE2N, S1PR1, TP53, NOTCH3, BTG2, DUSP10, FGFR2, GLUL, TCF7, IL6R, ICAM1, IGF1R, LNX2, ARL6IP5, RAB13, GRB10, GATA6, TP63, PODXL, PPM1D, OTUD7B, UBE2I, YY1, CDKN1A, NOD2, NODAL, FAS, FGF7, ANGPTL4, FGG, DLC1, SNX6, CLU, CCND3, SP1, MRPL18, PRDM1, CTNNB1, PKN2, TRAF6, TRAF3, IRS1, SMAD2, FOS, IQGAP1, FGB, ADAMTS9, ACLY, TBK1, CYP7B1, ANK3, MAP3K1, FGF8, KDM2B, MMP9, PROP1, SOCS1, CHUK, ABL1, FBXW7, SLC7A5, DNMT1, SRGAP1, BAG1, CUL5, BTRC, PEBP1, LAMP1, CXCR6, IL6, ERBB2, MAP3K5, SOX2, CCN2, STMN1, IFT88, PRKCD, CREB1, AKT3, BIRC5, PAX8, YAP1, DNMT3B, CARM1, PIK3CG, ITGA9, HUWE1, ERBB4, HNRNPD, ADCY6, CDH2, COL1A2, TIMP3, ERCC2, ZFP36, DOCK1, NTRK2, IGF2, SRSF1, CBX4, TAF10, NCSTN, THBS1, DAPK2, KRT5, TSPAN14, PRMT5, PGR, CDK19, TCF7L1, THRB, NCOR2, CDKN2A, RET, KRAS, IL11, MT-CO2, BCL2, REG4, UHRF1, PIKFYVE, ERBB3, KSR1, SAP30L, GRM4, ZNRF3, CD24, CD44, MECP2, IL13, PTGS2, SERPINI1, ATG5, AMOT, SYK, MYB, SRSF11, TNFSF13B, MITF, VAV3, AKT1, EGF, DMD, DAPK3, RNF2, ZEB1, E2F3, MTOR, NR1H4, HDAC6, TACSTD2, TP73, APP, ACTB, NR1I2, SRC, SIRT6, CEBPB, NR4A3, BCL2L1, TNFSF11, PRKACB, FLI1, CXCL2, HIPK3

Column: mmc5.xlsx-TotalGO-Unnamed_175
Caption: Multimedia component 5
Genes (339): ABCC1, CEBPB, PTPRO, DLL1, PDGFRB, ESR1, PTEN, PPARGC1A, PRKG1, ATR, DAB2, MBNL3, HSF2, ICAM1, PTX3, ROCK1, FADD, CDH2, MMP14, ITGB1, CCDC88A, GRM4, ZNF652, KDM4A, FAF1, BMP2, RASA1, PRKCZ, CDKN1A, UBE2I, RASGRP1, KDR, PRKCH, IL34, HIPK1, STAT1, NCKAP1, VHL, PRDX3, LHCGR, MECP2, RNASEL, SOX2, RET, IGFBP3, TCL1A, ASZ1, SATB2, FOXO3, ATG4A, CDK1, BECN1, MAP2K1, FAS, SDC1, CDK2, TGM2, SFRP4, SCARB1, CLU, ZFYVE9, BCL2L2, GNAI1, UBE2N, GPC3, MTDH, CBLB, NR4A2, MAMDC2, TIAM1, PRKCE, IL13, RAD21, CDK4, TRAF4, CCL5, EPHA5, EFNA3, CD68, HNRNPU, SOCS3, NTF3, TP73, GJA1, ROBO1, MAP4K4, ERN1, HDAC4, VDAC1, CYBB, SMAD3, TNFRSF10B, MAP3K12, HDAC9, PKN2, MAPK9, APP, PDGFB, MITF, DOCK3, PITX1, KLF11, MUC1, DERL1, RARB, GATA3, CDKN2C, CASR, DAPK2, SIX2, ADAR, CAV1, BMP6, CASP7, PLXNB1, GADD45A, NR1H3, CCNL1, GATA6, HK2, INTS6, PROP1, SLC6A4, EZH2, FMR1, TNF, NLRC5, GLUL, COPS5, YAP1, NPAT, CNR1, SIRT7, MAPK7, ATM, FEN1, ABL1, CDC42, MCL1, STK40, RCOR1, MGMT, PDCD4, RUNX3, NFATC3, TRIM24, PLS1, WNT3A, POU4F2, NF1, JAZF1, WNT7A, TRAF6, CCNT1, APOA5, RAC1, ERBB2, CYP2C19, BNIP3, PRKD1, REST, PICALM, ITGB3, CBX4, KLF13, RECK, HIF1A, TGFB2, FSCN1, IRF5, GNAI3, CCNT2, TGFBI, CCNE1, RORC, NDST1, RUNX2, MTA1, SRC, CDK8, TPM1, ZEB1, MAFB, FOXP1, AGO4, SOX7, TNK2, LRRFIP1, EED, KDM3A, ACTB, ADAM9, PPIB, CYLD, ARID1A, MEF2C, IL18, TF, CCND2, STC2, MSMO1, IGF2, MAP3K1, TCF7L1, SPHK1, FOS, JUN, OTUD7B, ADCY6, MEN1, RRAS2, EGF, ANLN, PIK3R1, DNMT1, SMC1A, MAP3K7, AMFR, APOE, ANG, SRGAP2, CCND3, CXCR4, IGF2BP3, MAP3K5, ABCC2, TCF3, CD44, CEMIP2, PATZ1, TSG101, PDGFC, NKD1, PALD1, CCR1, SNCA, MAPK8, ANXA1, PPP1R10, TCF21, TICAM2, G6PC1, RHEB, NR2E1, MRE11, FZD5, AXIN2, KDM2B, IL10, ARFIP1, PRKCB, NCSTN, MET, RAPGEF2, ADAM10, SUFU, KLF6, AKT1, KLF4, PIK3CG, CDK19, CTHRC1, GPD1L, HIF3A, RND3, DND1, YWHAG, MTOR, S1PR1, DRD1, CHEK1, SNX19, TTF1, NOTCH1, PPARG, BMPR1B, SOD1, ZNF561, MTA2, MMP9, MEF2D, STAT6, RPTOR, ACVR1B, SNX6, BGLAP, BTK, BCL10, GLI3, FOSL1, IRF9, WT1, TCF12, TRAK1, MYCN, IFNB1, HNRNPD, PKD1, PKNOX1, EIF4A1, DVL1, ZNF254, VEGFA, SDC4, TOPORS, BCL2L1, MYC, CCNA2, CDK2AP1, HOXB3, IL6R, SOCS2, SFRP2, IMPDH1, TP53, ZBTB11, FGF7, ANO1, LDLR, SP7, NOS3, IFNAR1, ELF4, ACLY, COMMD1, ATG7, PPP2R1B, PRKDC, ZFPM2, JAG1, CASP3, CREG1, FGFR1, NCOR1, S100A9, ID1, CCL7, CD151, RPS6KA4

Column: mmc5.xlsx-TotalGO-Unnamed_176
Caption: Multimedia component 5
Genes (351): RUNX1, PTK2B, HELLS, PIKFYVE, EDN1, RXRA, ARID1A, DMAC2L, FGG, LRP6, RUNX2, ARHGAP26, BDNF, ATAD2, MDM4, RASAL2, APOE, UHRF1, BCL2L2, ADAM9, INHBB, CCNE1, CRIM1, CDK2, DEK, MAP2K1, HNRNPU, TBC1D2, RAC1, BAX, MAP3K12, MXD1, PRKCH, ROBO1, PPARGC1A, FGA, REST, PPP2R1B, LIMK1, RPS6KA4, YES1, CCL7, HSPA8, PROX1, FAS, PAK1, QKI, LOXL2, MEF2D, TGFBR1, UBE2N, JUN, PTCH1, CXCL10, TRIM11, CCNE2, NOB1, N4BP1, MTOR, ERBB2, TRAF7, STX16, FZD5, PDCD4, PIK3C2A, GDNF, YOD1, GLUL, FGF2, FSTL1, ASZ1, ARID4B, ARID3A, ATF4, BID, UBE2C, SIVA1, MECP2, SETD2, RORA, POLE3, TRIM8, TOMM20, UBR5, CXCL2, ATG5, PCK1, CHRM1, NCOR2, LLGL1, TFRC, CYLD, PRKD1, PRKACB, CEBPB, GPC5, TREM2, SMARCC1, PPARG, HIF1A, RELA, GSK3B, EIF2S1, DVL1, WNT7A, NPC1, SOX7, BRCA1, IRAK1, PLK1, NUMB, MEN1, DKK1, RAX, YWHAG, ZAP70, JAK2, DAB2, MYO1D, AKT1, ABL1, MEF2C, ARHGEF19, SNAP25, PCBP2, RASSF5, SPRED2, SRF, HIF3A, SPAG9, ELAVL1, CYP2C8, FOXA1, VEGFA, JAK3, MAPK9, PDGFB, CAV1, METTL3, EXOSC2, YAP1, TGM2, CDC42, ARHGAP19, KLF13, JMY, PIK3CA, MTA2, TNIP2, ANXA1, ASF1B, BRD7, LATS2, PKD1, TAB3, MAP3K14, CLOCK, LOXL4, TMEM64, CCR6, FOXP3, L1CAM, GPD1L, EIF4A2, MCM3, KLF15, PAPPA, ARHGAP5, GLI3, MAP4K4, NR2E1, VEGFC, CENPF, COMMD1, MAPK7, CA2, DEFB4B, CDKN2C, ITGB1, BCL2L1, AKT2, PTPN11, IFT38, TLR7, CXCR4, CTNNB1, CXCL12, EGLN1, ROCK1, ILK, SMAD1, EGFR, XRCC2, NR1H4, POU5F1, FADD, ZBTB4, ATG9A, ZFPM2, MDM2, SPHK1, E2F2, ADRB1, SRSF1, PROS1, AMOT, GATA6, CTNNBIP1, PDGFA, TTK, MAF, NF1, BSG, SMAD5, GRIA2, IGF1R, GJA1, HTR1B, VAC14, NRAS, SPRY2, NR4A3, MN1, ERBB3, PIK3CG, RAB11FIP1, LAMTOR5, NTF3, PIM3, OTUD7B, CPEB3, CBX4, TACSTD2, STK4, MPL, ADCY6, PATZ1, PPM1D, SNX19, CPT1A, PDIA3, APAF1, RASSF2, PBX3, FAF1, RAB13, SLC6A4, PROP1, MYCN, COL5A1, SOX6, MCL1, RBBP4, ANKH, VDAC1, TRIM32, ADAR, LHCGR, PDGFRB, HOMEZ, CAMK2D, COXFA4, ERN1, PRKCZ, CTBP1, POU4F2, IL18, MSI2, VAV3, POLR1H, SOD1, STAT1, NCAN, DAPK2, IL6, MAP3K7, EPHA2, SLC7A6, CASP3, SMAD4, DOCK1, PHLPP1, AIP, HMGCR, SNCA, GPR137B, GADD45A, HSPB2, INPP5F, PCBP1, RAD50, PTPRO, DDIT4, MAP2K3, TP53, SCARB1, MGMT, YY1, TMED7, SETDB1, ADCY9, LDLR, EEF2K, MAPK8, CLU, IGF1, CD24, JAZF1, AGO1, CREB1, TET1, RERE, WEE1, CDKN2B, DDR1, ELF5, NFYC, DPYSL2, RAB11FIP2, CCNT1, CCN1, DEDD, FLOT1, TERT, CD44, RNF43, LGR4, RFX6, SFPQ, LEF1, SKI, HIPK3, STAT3, APP, ING4, HMGB1, FBXW7, DAPK3, HNF4A, PDGFC, G6PC1, HDAC6, RHOA, FGFR2, IL6R, PIK3CD, NODAL, ENG, MAP3K9, PTPN2, ESR1

Column: mmc5.xlsx-TotalGO-Unnamed_177
Caption: Multimedia component 5
Genes (353): E2F1, CBX4, HSF2, TNKS2, PRKDC, IL11, SAMHD1, ANAPC16, IL18, SELE, KDM5B, HNF4A, ATM, ARID1A, PRMT5, CXCL8, AGO4, BCL2, ANG, USP14, SPAG9, CROT, PLCXD3, COL5A1, CXCL2, RORA, SPDEF, ARHGEF2, CYBB, ABL2, SMURF1, CDKN2C, HDAC6, HDAC1, TBC1D14, STAT5B, GNAI3, PBRM1, BCL11A, EGF, PRDM1, FGB, CARHSP1, NR4A2, PTPN2, TP73, CAV1, NPC1, TOMM20, ARID2, SRR, ZIC3, PROP1, PLXNB1, ACTR2, SYNCRIP, AGTR1, CSF1R, RPTOR, BCL10, HOXA10, CREB1, OTUD7B, NOTCH3, PCGF2, CASP3, RB1, PA2G4, BMAL1, PIK3C2A, HMGB1, ERBB3, INPP5D, RHOA, STK11, NOD2, EIF4G1, FOXA1, ATP5F1B, PADI2, MUC1, PPP1R10, SLC6A3, FGA, RCOR1, FOXO1, FOXM1, RAPGEF2, SMARCC1, RAD51, GATA3, CDK2, PLAU, UBE2I, LSP1, TLR4, AGPAT2, RBBP4, FOXO3, PXDN, IRF7, REST, NR1I2, HMGB2, IKBKE, PTPRF, RERE, CASP8, SOX6, WNT10A, PEA15, CLDN10, BRAP, NFIA, CNR1, SIX2, REL, KPNA4, NDRG2, FOXP1, BMP6, PIM1, ESR2, PIK3R1, MXI1, SOX7, WNT3A, AKT1, UBE2A, ACSL4, RARB, CDH1, MMP14, NF1, FGF2, BCL6, IL6, TLR2, ERBB2, JUNB, MICA, FOSL1, XRCC5, NR0B1, PCNA, IKBKB, HNRNPD, MEF2D, BMP7, NTRK3, ILK, KLF11, FAF1, TIMP2, PTPRO, ILF3, RORC, ZEB1, CD24, ULK1, MBD2, RET, BAX, NRAS, KIT, PTK2, ACVR1, CCL7, SOCS1, TCF7L1, CCL5, XIAP, MSLN, GLI3, TNFRSF10B, IL12A, ERCC8, MSC, SMAD5, YBX1, DLL1, TGFA, RASGRP1, TRIM11, NDST1, BMP2, TAB2, ENG, STAT1, PAK4, HNF4G, HIF1A, MYCN, STOML2, MAP3K9, TNFRSF12A, ADCY6, CXCL10, THSD7A, CSF1, KLF13, HDAC2, HSPA8, MEN1, TRAF4, CREB5, PTPN1, MTTP, CARM1, NEFL, SETDB1, RIN2, EGLN1, DERL1, NFKBIB, PITX1, L1CAM, HIF1AN, EDN1, MGST2, NLK, POMC, TNIP2, PRKCB, ECM1, CDH2, HOMEZ, HTR3E, TTK, JARID2, DAPK2, CASR, SP7, MAP2K3, NABP1, PRDX1, IFT38, CDK1, CLOCK, CCND3, GSK3B, IL10, ABCC2, GNAI2, RAB12, ITGB3, GAS1, CTHRC1, JCHAIN, CDC42, SOD2, NTRK2, JUN, PRP4K, NR4A3, TAB3, VAC14, MET, UBQLN1, SPRED1, RNF43, APP, FMR1, ATAD2, HNRNPU, KLF12, PPARG, AIP, ROBO1, DIRAS3, ELF5, MAP2K1, TFAP2A, PCBP1, TNK2, PODXL, NID1, PAK2, TET3, POU4F2, PURA, FGFR1, FOXC1, TNF, SNCA, TGIF1, BMPR1B, CDC7, NR2E1, TP53, EP300, BECN1, ATG5, CD44, SNX19, CCNT1, ELF4, ACVR1B, CDC40, CAMK2D, N4BP1, TERF1, RBL2, HIPK1, RECK, HECW2, PRKCD, RTN4, NOTCH2, DPYSL2, NBN, RAB13, MECOM, FMOD, BMPR1A, TNFAIP3, PTEN, CBL, BMP1, GFRA3, NFAT5, ARIH2, CHD4, PROX1, CA2, GRB2, CPEB4, FURIN, SKI, DNMT1, GPM6B, HNRNPA1, CARD11, CALCR, YWHAZ, CXCL5, LEFTY1, SDC4, TSPAN14, EGLN3, TJP1, MTFP1, POLD1, KDM2A, TRAF7, IGF1, BMPR2, MTOR, SP1, CYP2C19, LIN28A, AXIN2, SATB1

Column: mmc5.xlsx-TotalGO-Unnamed_178
Caption: Multimedia component 5
Genes (344): CAB39, DLL1, CACNB3, HNRNPD, POU4F2, CD40, BACE1, CREB1, PAM, ING5, NR1H4, GATA3, SUFU, SIX2, NLRC5, PROP1, RHOB, CDK16, PDGFRB, NCAM1, FGFR2, NR5A2, PKN2, MAP3K14, LEFTY2, RAP1B, EPAS1, FBXW7, FGFR1, EDN1, EYA1, ROS1, PITX1, INPP5D, ERBB3, FGF7, ZEB1, DNAJC27, NDST1, MAPK9, PIK3R1, SHC1, CDK1, ACVR1, IL17RB, ALDH5A1, UBE2A, SMURF1, CDC14A, POLD1, NR1I2, NSD3, PTEN, AGO4, HSPA4, LATS2, HMGB1, BMP6, ETS1, GCM1, WNT7A, TRADD, ZIC3, SREBF1, TP53, SLIT3, ST3GAL1, KDM5B, ANXA1, SPRED1, RAB14, PTGER4, SLC7A5, CXCL10, SMAD3, TGFB2, WNT3A, NR3C2, HPSE, SLC33A1, CBX4, AGPAT2, SLC2A1, PEA15, TRIM68, MTFP1, CYP7B1, GSTP1, RHOC, MAPK7, CEBPB, PRKDC, AXIN2, SRCIN1, NTRK3, AKT1, HIPK1, PLAU, GADD45A, TIAM1, CCR1, CASP7, PIM1, MAP2K1, BMP2, MRE11, PALD1, STK11, JPH2, REST, CLU, LGR4, PPP1R10, PTPRO, SATB2, PDCD4, HDAC1, PHLPP1, FGFR3, APP, IRAK1, SEL1L, SOCS3, FGF2, PSME3, EIF4G1, NUMB, NLK, MUC1, JUND, SOD1, TTK, IL11, LGALS9, MMP9, MYLK, MDM4, CD151, CASR, ZFP36, S100A8, BCL11A, CD274, BMPR1A, SRC, TIMP2, MTOR, GREM1, GSK3B, RAB1A, MET, TP73, TNIP2, TXNIP, GRM4, HDAC9, MYO10, MED13, CCNA1, HAL, SMAD5, E2F3, FGG, EPHA2, ILF2, WT1, NRP2, MYB, CCL7, FOXQ1, GLI3, LEFTY1, IL6, TNF, MCL1, WEE1, MALT1, SDC4, CRTC1, PPM1A, BCL6, STAT6, GNAI2, NR1H3, FAS, MEF2D, SPAG9, GPD1L, ASZ1, ITGB1, FMR1, KLF4, SDCBP, GNAI3, HIF1A, FBN1, SOCS1, ATP5F1B, TJP1, IRF9, SPHK1, PRKAA1, DMD, RB1, UHRF1, PDE4B, EFNA3, PPARG, ANG, POSTN, JUN, XIAP, BMAL1, DAPK3, MCM2, PTPN9, ALK, SETDB1, LEF1, TNK2, PROX1, PAK4, TAF10, SMAD4, POR, LIN28A, TRPS1, PTPN1, NOTCH1, PRKACB, RBBP4, NFATC3, TGM2, CD8A, CCNB1, DDIT4, STC2, ARNT, TGFBR1, NOX4, HIF1AN, PRMT5, PODXL, NR4A3, DYRK2, ELF4, MEIS1, EIF4A1, RPTOR, UBE2C, MEF2A, NODAL, PA2G4, ERBB2, TFAP2A, IMPA1, PIKFYVE, VEGFA, BCL2, CPT1A, HSPA8, CCDC88A, TCF12, PTPN2, PPP2R1B, PIK3C2A, EGLN3, BMPR2, ATAD2, PTK2B, DAB2, ALCAM, SIRT6, MEOX2, RORC, TAB3, DNMT1, HMGCR, PRKCZ, ACSL4, SNAI3, PAX6, MAD2L1, CAMK2D, LOXL2, CD44, CHEK1, SEMA4D, ZBTB4, TRAF4, LIMK1, CCN1, MTDH, FSTL1, HDAC2, TET2, CCL20, TERT, CCND3, ATF3, FOXO1, ITGB3, KLF13, FOXG1, MCAM, ING4, GATA6, RASSF2, ZEB2, IRS2, JUNB, MN1, CCNT1, WNT1, HDAC4, GRSF1, PURA, MSC, KIDINS220, PLK1, GABARAPL1, SRF, PCNA, TBK1, HNF4A, JAZF1, CISH, HOXA10, TRAF6, IL12A, KDM6B, KLF11, AMOT, MITF, TGFBR2, RNF2, ARF4, CRIM1, YWHAZ, CLOCK, CDKN2B, PKD1, SMAD7, CDK2AP1

Column: mmc5.xlsx-TotalGO-Unnamed_179
Caption: Multimedia component 5
Genes (342): MRE11, RAB14, THRB, RB1, FOXQ1, SP7, CA2, TACSTD2, FOXM1, MTDH, MAP3K10, DVL1, NBN, H2AX, LEF1, ARNT, SOCS3, CDKN1A, AQP4, DAB2, VEGFA, EGF, HDAC8, ESR1, MAFB, CASR, DDIT4, DAXX, SOX2, NR5A2, RFX6, MECP2, FOXC1, CUL5, BMPR1A, FOXG1, REL, IDH1, TACC3, GNAI3, ZFP36, BRPF3, PDGFB, POU2F1, POU4F2, RTN4, IL32, NOTCH1, GJA1, TP53, PIK3CB, LEFTY1, CD8A, TAB2, EZH2, FOXF2, EIF2S3, ROCK1, FBN1, RAN, TNF, EPAS1, CCNL1, PAM, PROX1, FZD7, NFIA, MEIS1, FOSL1, N4BP1, TP63, PBX1, SRGAP2, HIF1AN, DLC1, HDAC9, RBL2, FCGR2B, ACTB, MAP2K7, ZNF611, HNRNPU, DPYSL2, NKX3-1, SSRP1, STAT3, ANXA1, ETS2, MRPS27, WNT7A, DLL1, PAX6, MEOX2, FBXW7, HDAC6, TAF10, MEPE, AKT1, AR, UBE2N, PPM1K, GABARAPL1, PTPN2, CCNA2, PDCD10, NTRK2, KCNN4, CASP3, TCF7L1, ENG, CDK3, KAT2B, PDGFRB, KDM5B, ADAR, HMGCR, CERS2, RASGRP1, RPL11, PTPRF, ADCY9, SH3GL2, LPL, RHOBTB1, NFKBIB, HPGD, TCF3, TBXT, PPARA, PKN2, SKI, PTCH1, MTOR, CXCL5, GATA3, NCOA1, SEMA4D, TOPORS, NCAM1, TFAP2A, HDAC4, ARHGEF2, CDK2, TBC1D14, BCL10, CCL7, HIF1A, HMGB1, STAT1, SIX2, WNT1, MAPK7, SREBF1, CXCL12, PRKCB, DICER1, REG4, BECN1, IGF1R, IL12RB2, NLRC5, SETDB1, FOXO4, UCP2, SERPINI1, PHC2, ATF4, MBNL2, REST, RAB13, TGFBR2, AMOT, CTNNB1, GNAI2, HNRNPA1, FGB, HOXA1, IGF1, PCNA, KIT, IRAK1, GSTP1, BMAL1, CROT, SRCIN1, CASP8, MXD1, PRKCZ, CCL5, PLK1, SIAH1, PPARG, SFRP4, JAZF1, HDAC1, XRCC5, NPC1, RNF43, CAV1, COL5A1, ERCC2, ROS1, MICA, SNCA, PA2G4, PRDX1, JAG1, PTPRO, ANK3, ZIC3, MTFP1, ZNF561, FADD, PRP4K, IL18, ITGA6, PAX8, BTG1, RAC1, TAF9B, FGFR3, APAF1, AXL, RBBP4, MAPK9, JUNB, GPD1L, STK11, SCARB1, ABL1, CNR1, CREB1, MYD88, RPTOR, IRF7, PCBP1, RAB24, PRMT5, IFIT2, STK40, RAP1B, NEDD9, REV1, NFAT5, ATP5F1B, SRC, BTRC, ACKR3, CCN1, DOCK3, SRF, SPAG9, SMAD2, RHOA, GREM1, SYK, TCF4, APP, PTEN, RAB27A, PTHLH, S100A9, SOD2, PRKCE, L1CAM, THBS1, CSF1, SH3PXD2A, SOD1, ABL2, BAP1, DNMT3B, CBX4, FUT8, BCL2, TGFB2, PAK2, IRS1, IFNB1, IL11, JCHAIN, FOS, MAP3K7, FASLG, SLC6A3, NOD2, MEF2C, RYR3, RAD51, CLU, POLD1, FURIN, ERBB4, PTP4A1, CYBB, HNF4A, AURKB, MALT1, CPEB1, CDC25A, BNIP3L, ITCH, PTK2B, ERBB2, PTP4A3, CHUK, ING5, ACVR1B, WNT3A, STK4, ANXA2, BMP7, FHIT, CPEB4, LAMP1, TTK, MAP2K1, POSTN, PEBP1, SPHK1, CCDC88A, DGUOK, ARID3A, PROP1, CCNE1, ITGA11, EIF3J, COMMD1, MYC, JAK3, CDK2AP1, PKIA, ITGB3, MMP9, UBE2I, TNFRSF11A, TLR4, SMAD3, VPS35L, JUN, KLF4, VHL

Column: mmc5.xlsx-TotalGO-Unnamed_180
Caption: Multimedia component 5
Genes (346): IL6, SNCA, ITCH, CDKN2C, ATG16L1, JUN, E2F2, INTS6, GNAI3, EEF2K, WNT7A, CCR1, DICER1, MAP3K10, CDKN2A, GNAI1, AR, ICAM1, MAPK7, COMMD1, RB1, DUSP2, CDK6, DDR1, PTPN14, HIVEP2, TOMM20, KLF15, DAB2, AURKB, ABL1, MAPK3, NR5A2, TCF4, ANKH, ROCK1, CCN2, PIK3R1, CSF1R, MASTL, YWHAG, JUNB, GLI3, BCL6, TFEB, FZD3, GRM4, ETV1, PITX1, AKT1, CARM1, JAK2, CCL20, SOX2, CCNA2, SGPL1, GRB2, TCF3, PPARG, CAV1, MPL, NUMB, NTRK3, MYLIP, CHUK, CCDC88A, SPHK1, SLC6A4, HIPK3, CA2, FKBP1B, P4HB, PTPN1, ERN1, CXCR2, CDK19, FBN1, ANAPC16, VPS35L, TAB2, FADD, TICAM2, PLAUR, OSBPL6, SHC1, STC2, PLXNC1, SCAI, PRKG1, IRAK1, FZD5, DAPK2, BIRC5, NPAS3, PRKAA1, MTA1, INPP5D, SFRP4, EPAS1, TP53, RBL1, SNAP25, PTPN11, IQGAP1, ESR2, HNF4A, BCL2, TBXT, FZD6, DVL1, CTNND1, HOXA10, BMPR1A, PDGFB, LEFTY2, ACVR1B, BNIP3L, BCAR1, RASGRP1, CACNA1C, YAP1, HMGCR, SPRED2, PGR, EPHA2, XPA, SP1, KRAS, BECN1, XRCC2, SPRY2, RUNX3, PROX1, IL6R, CASP8AP2, PRDM1, SOD1, PDGFC, CD24, HAS2, RAB23, INHBB, MALT1, SDC1, PIK3CB, STAT6, NRP2, VEGFA, CCNE1, TRIM11, ESRRA, MTDH, MEOX2, PIEZO1, CD40, ABCC2, BAP1, SSX2IP, SSRP1, CYP19A1, GJA1, GATA3, HIPK1, TNFRSF11A, ACLY, KIF23, PAM, GPM6B, AXIN2, PRPS1, EFEMP2, CDC7, LAMC2, BBC3, TAP1, PSIP1, CDC25A, NOTCH1, BCL2L11, DDIT4, ANGPTL4, RNF2, WNT4, BDNF, DYRK1A, CDK3, STAT3, SERPINB9, EDN1, TRIM32, TERT, PPARA, EZH2, MYD88, ABCB1, NR1H3, DNM1L, PAK1, SRC, FGB, FZD7, ZNRF3, REST, EGF, ILK, CASP3, BMP6, CDK2, RARB, SOX7, ITGB3, GPD1L, RPS7, RHOA, DMAC2L, TIMP2, CCND3, EIF4A1, NR4A2, FGF7, PLK1, AKT2, MAGI2, PTX3, EPHA5, PROP1, DAPK3, FURIN, COL10A1, CLTC, VAMP2, DOCK7, NPNT, AKT3, PRKDC, SMAD3, POU4F2, GADD45A, BMP2, CEBPB, IL12A, HRAS, TP63, STAT1, PER1, PPIB, HMGA2, SIRPA, KCNH1, NR1I2, MAPK9, SIRT6, SCARB1, KLF4, LAMTOR5, PATZ1, PRKCE, TFAP2A, DPYD, RAB5A, COL3A1, SFRP2, PRKCB, ALK, POU5F1, KAT2B, RPL11, CTHRC1, PTEN, LGR4, FGFR2, BCL10, KDM5B, DAXX, EYA1, IL1B, KDM6B, SAP30L, FGF8, ERBB2, ENG, SIVA1, SIX2, HTR1B, CERS2, DLL1, BID, TAF9B, KCNH2, MEN1, CSF1, IFT38, NAA10, NR2E1, RBL2, FOXM1, PTGS2, ZEB1, GNAI2, PDGFRA, SREBF1, NFKBIB, PIM1, MEIS1, PLXNB1, PRKACB, HDAC4, ULBP2, DHFR, PRKCZ, MYCN, DOCK5, PTCH1, TRIM24, PLAU, ANP32A, NBN, NSD3, SLC6A3, ZEB2, SUFU, MSMO1, EIF3J, BSG, AGTR1, MAP3K12, PTPN2, GRIA2, UBE2C, SLC1A1, TRAF4, ARFIP1, ACKR3, DRD1, ATAD2, RPIA, SLC2A1, HNRNPD, SMAD7, IFNB1, PAK2, IL11, IRS1, REL, RUNX2, DAPK1

Column: mmc5.xlsx-TotalGO-Unnamed_181
Caption: Multimedia component 5
Genes (332): CASR, ABL2, MAFB, PROX1, FMR1, CCNT2, CCL5, CD276, DERL1, RHOB, PPP2R1B, CAMK2G, ZNF561, MITF, ETS1, RHO, MYO10, SLC6A3, CYLD, TYMS, SMAD7, ABCC1, MEF2D, NKX3-1, FOS, PBX2, MYLK, MEF2C, FYRD1, SRF, HNRNPU, TRIM8, LAMP1, APP, NCSTN, NCOA1, POU4F2, CNR1, FOXN3, FGA, ADAM10, SPHK1, EIF4A2, RHEB, ESR1, GATA3, VEGFC, ENG, LEF1, TAF9B, TRAF7, DKK1, NOTCH2, MATR3, IL17A, PRKDC, G6PC1, E2F3, IL13, PIK3CD, FHIT, CHUK, GPC3, NCOR1, TAB3, CBX4, MECP2, SRC, CDK2, VLDLR, PTEN, CSF1R, TCF7, RET, DAPK3, BDNF, WT1, KLF13, CDK6, ZEB1, MECOM, ABCA1, JAZF1, N4BP1, NLRC5, BTRC, CDKN2C, PTK2, MTDH, CDH1, RUNX3, DAPK2, S1PR1, TLR7, HK2, NFKBIB, PRPS1, NBN, CDKN2A, STAT6, CTHRC1, AGO1, ZNF254, CCL20, PURA, SFRP2, KDM5B, SIRT6, DVL1, RB1, ERCC2, SEMA4D, HDAC8, YES1, SOX2, RHOC, EPHA5, CDKN2B, IGF1, DR1, NR0B1, SMAD2, MYB, ADAMTS6, FGF7, PTGS2, PKN2, COL3A1, DNMT3B, JAK1, FEN1, ELF5, MTOR, AGTR1, DAXX, SIRT7, ILK, TNFRSF11A, SNAI3, STOML2, HIF1A, HSPG2, AR, CCNA2, RAD21, SET, GJA1, IRS1, BRCA2, HNRNPD, SOX7, RPTOR, FOXE1, RRAS2, ING1, PGR, PAK2, RUNX2, CACNB3, PPARG, ITGA9, MAPK3, NEDD4L, SNCA, AKT3, EGFR, PRKCE, KCNH1, MGMT, IFNB1, CD151, NDRG2, ITGB1, PPARGC1A, RBL1, CD40, CLTC, EGLN1, TAB2, BGLAP, MAGI2, BASP1, ZIC3, TTF1, TMEM64, SRR, EEF2K, SAP30L, NPAT, XIAP, PIK3CB, GSTP1, CAMK2D, EP300, GNAI2, SUZ12, SMAD1, INSIG1, IL10, STAT3, TACSTD2, NFATC2IP, TLR2, MRE11, WNK1, SHC1, DDAH1, WNT4, CLOCK, BMP6, ANLN, TGFBR2, HRAS, HNF4A, RAB23, RERE, VAC14, NTF3, VAV3, ATF4, CHEK1, VEGFA, MXI1, DOCK7, GLUL, IRAK1, TLR3, ATM, ARHGEF2, ANG, PLAG1, JAK3, ACLY, PAK4, CTNNBIP1, FASLG, YAP1, RASGRP1, PTK2B, BACH1, SOD2, CAV1, HMGCR, TOPORS, FGFR1, DNMT1, INTS6, RNASEL, SELE, DLL1, RIN2, ITPR1, CRKL, AKT1, EPHA2, NKD1, WNT3A, RAB14, MAP4K3, SMARCA4, MAP3K14, MAP3K7, ADAR, TGFB2, CYP7B1, GABARAPL1, KAT2B, RORA, VAMP2, IQGAP1, ELF4, PRKCB, TREM2, PROS1, CASP3, NSD3, BCL11A, JUNB, NR1H4, XRCC5, TNIP2, EDN1, HMGA2, RUNX1, ALDH5A1, ABL1, SIX2, TNFAIP3, RPL11, RCAN1, RNF2, CDKN1A, UCP2, APC, POU2F1, JAG1, DHX40, ARL6IP5, SOD1, PLK1, CCNT1, KIT, EED, HDAC4, DCUN1D2, AMOT, FZD7, PAK1, ABCC2, HMGB2, HIPK3, CISH, STK4, ERN1, PHLPP1, FOXO3, PTPRO, FBXW7, PER1, IL25, RAB18, ADAMTS9, CDK3, TBC1D8B, TGFBR1, PTHLH, BMPR1B, NR4A3, SLC33A1, RBL2, CCR6, SP7
